Paper: PMC3531548
Source: Rummagene, which extracts columns of genes from supplementary tables. Genes are given as human symbols even where the study used another organism, and not in the table's order.

Column: v1.xml-Table_2-Symbol
Genes (20): HBB CKS2 BIRC5 UBE2C STMN1 APOA1 MEST CENPE CTHRC1 COL21A1 RBP1 TF AURKB CDCA7 CPZ ACSM1 PCLAF CDCA3 CRABP1 NCAPG

Column: v1.xml-Table_3-Symbol
Genes (19): MEST CRABP1 NCAPG UBE2C CDCA3 RNASE1 CENPE MFAP2 BIRC5 CKS2 HBB AURKB ALDOA STAB1 FST FBLN7 ELN HAPLN1 APOC2

Column: v1.xml-Table_4-Symbol
Genes (17): CENPE OGN CDK1 DIAPH3 UBE2C GPX8 COL21A1 LOX BIRC5 NCAPG APOC2 PRDX4 MEST HAPLN1 CKS2 ACSM1 CCNA2

Column: v1.xml-Table_5-Symbol
Genes (20): MID1IP1 CSRP1 FBXW5 PACS1 MYL9 DES SLC2A4 COPS7A SOD3 MUSTN1 ITGA5 ZFP36 PPP1R15A UNC45A DNAJB5 CEBPB FLNA SPHK1 FBXO32 ZYX

Column: v1.xml-Table_6-Symbol
Genes (9): TBC1D1 MYOT CAMK2G PRKCD BZW2 MAPRE2 CLIP1 SQSTM1 DNAJB5

Column: v1.xml-Table_7-Symbol
Genes (20): SF3A2 PCIF1 PACS1 SORBS3 PDAP1 WBP2 COPS7A MID1IP1 FBXW5 SCAF1 SOD3 EFHD2 INO80B PCED1B ITGA5 CALCOCO1 ZYX RHOG EHD2 BCL6

Column: v1.xml-Table_8-Symbol
Genes (31): PRC1 GATA6 DIAPH3 CENPE CCNA2 PCNA RFC1 BIRC5 CKAP2 CDT1 AURKA ASPM CDK2 CENPH RFC4 CCNB2 ESPL1 NCAPG TYMS RFC3 MXD3 CKS2 SKA1 SOX9 RFC5 AURKB UBE2C CHEK2 KNTC1 CDK1 STMN1

Column: v1.xml-Table_9-Symbol
Genes (38): PIK3CD VASP MKNK1 GSK3A PLCD1 ITGA8 TGFB1I1 ITPR1 TESK1 WASF2 TLN1 MYLK RHOB PPP1R11 ACTA2 RRAS ARHGAP1 FLNA MKNK2 FNBP1 RHOG CFL1 MYL9 ACTC1 ITGA5 MAPK3 ACTR2 CAPN1 ACTN3 PRKCD CAMK2G ACTG2 PRKAG2 MAP2K2 ACTN1 ZYX PLCB2 PRKACA
